Paper: PMC12865947
Source: Rummagene, which extracts columns of genes from supplementary tables. Genes are given as human symbols even where the study used another organism, and not in the table's order.

Column: 13578_2025_Article_1523.nxml-Table_2-Core_node
Genes (5): MYB, EGFR, IGF1R, PARP1, PRMT5
